Gene lists read by software from the paper's tables and supplementary files (Rummagene). Names were converted to human gene symbols, whatever the organism studied; row order is not kept.

Genes (2402): AARD, ABAT, ABCA1, ABCA2, ABCA3, ABCA7, ABCB1, ABCB4, ABCB9, ABCC1, ABCC4, ABCC8, ABCC9, ABCG1, ABCG2, ABCG4, ABLIM3, ABTB1, ABTB2, ABTB3, ACADL, ACAN, ACE, ACHE, ACKR2, ACKR3, ACOT11, ACOT7, ACOXL, ACSBG1, ACSL6, ACTN2, ACVRL1, ADAM11, ADAM19, ADAM22, ADAM23, ADAMTS12, ADAMTS14, ADAMTS15, ADAMTS17, ADAMTS18, ADAMTS19, ADAMTS2, ADAMTS20, ADAMTS5, ADAMTS7, ADAMTS8, ADAMTS9, ADAMTSL3, ADAMTSL4, ADAMTSL5, ADAP1, ADCY2, ADCY4, ADCY5, ADCY7, ADCY9, ADCYAP1R1, ADD2, ADGRA1, ADGRA2, ADGRB2, ADGRD1, ADGRG1, ADGRG2, ADGRG6, ADM, ADORA1, ADORA2A, ADRA1A, ADRA1B, ADRA1D, ADRA2A, AFAP1L1, AFAP1L2, AFF3, AGAP2, AGMAT, AGPAT2, AGRN, AGTR1, AHRR, AK5, AKAP12, AKNA, ALCAM, ALDH1A2, ALDH1A3, ALDH1L1, ALDH1L2, ALK, ALKAL1, ALKAL2, ALOX5, ALOXE3, ALPL, ALS2CL, ALX4, AMER2, AMER3, AMN, AMPH, ANK1, ANKDD1A, ANKRD29, ANKRD34B, ANKRD6, ANKRD63, ANKS1B, ANO1, ANO4, ANOS1, ANTXR1, ANXA3, AP3S1, APBA1, APBA2, APLN, APLP1, APOA5, AQP6, ARAP3, ARC, AREG, ARFGEF3, ARHGAP17, ARHGAP20, ARHGAP26, ARHGAP40, ARHGAP45, ARHGAP8, ARHGEF10L, ARHGEF16, ARHGEF28, ARHGEF3, ARHGEF4, ARHGEF6, ARID3B, ARID3C, ARID5A, ARID5B, ARL15, ARMH4, ARPP21, ART1, ASAP3, ASCL1, ASIC2, ASPDH, ASPG, ASPHD1, ASTN1, ASTN2, ASXL3, ATOH8, ATP12A, ATP1A3, ATP1B2, ATP2A1, ATP2A3, ATP2B2, ATP2B4, ATP6V0C, ATP6V1C2, ATP8A2, ATP8B1, ATP8B3, AUTS2, AVPR1A, AVPR1B, AXIN1, AXIN2, AXL, AZIN2, B3GALT5, B3GAT1, B3GAT2, B3GNT4, B4GALNT1, B4GALNT3, BAALC, BACE2, BACH2, BAHD1, BAIAP3, BARX2, BATF3, BBC3, BCAM, BCAN, BCAR3, BCL11A, BCL11B, BCL2L11, BCL3, BDKRB2, BDNF, BEAN1, BEGAIN, BEND4, BEND5, BEX5, BHLHE22, BHLHE23, BHLHE40, BHLHE41, BICDL1, BICDL2, BIK, BIN1, BMERB1, BMP3, BMP6, BMP7, BMP8A, BMP8B, BNC1, BOC, BRINP2, BRME1, BTBD19, BTC, C10orf67, C11orf96, C12orf75, C15orf62, C1QL1, C1QL2, C1QL4, C1QTNF1, C1QTNF2, C1QTNF8, C1QTNF9, C1orf167, C1orf21, C2CD4A, C2CD4B, C2CD4C, C3orf52, C6orf118, C6orf141, C8orf34, C9orf50, CA12, CA13, CA2, CA8, CABLES1, CABP1, CABP7, CACNA1A, CACNA1C, CACNA1D, CACNA1E, CACNA1G, CACNA1H, CACNA2D2, CACNA2D3, CACNB2, CACNB4, CACNG4, CACNG5, CACNG6, CACNG7, CACNG8, CADM3, CADM4, CADPS, CALB1, CALB2, CALCB, CALCR, CALHM5, CAMK1D, CAMK1G, CAMK2B, CAMK2N1, CAMK4, CAMKV, CAPG, CAPN12, CAPN15, CAPN8, CARMIL2, CASKIN1, CASZ1, CATSPERG, CAV1, CAVIN1, CBARP, CBFA2T3, CBLC, CBLN1, CBLN2, CBR3, CBX7, CCBE1, CCDC3, CCDC69, CCDC78, CCDC85A, CCDC88B, CCKBR, CCM2L, CCN3, CCN4, CCNA1, CCND1, CCNJL, CCR7, CD19, CD1D, CD34, CD40, CD44, CD70, CD82, CDA, CDC14A, CDC14B, CDC42BPG, CDC42EP5, CDH1, CDH11, CDH13, CDH15, CDH18, CDH20, CDH22, CDH23, CDH3, CDH4, CDH6, CDH7, CDHR1, CDIN1, CDIPT, CDK15, CDK18, CDK5R2, CDK6, CDKN1A, CDKN1C, CDR2, CDYL2, CEBPA, CELF3, CELF4, CELF5, CELSR1, CELSR2, CELSR3, CEMIP, CERKL, CFAP299, CFAP418, CFAP46, CFAP97D1, CFAP99, CGB7, CGNL1, CH25H, CHAT, CHD5, CHL1, CHM, CHODL, CHP1, CHP2, CHRDL1, CHRM3, CHRNA3, CHRNA4, CHRNA7, CHRNB4, CHST1, CHST11, CHST13, CHST15, CHST2, CHST4, CHST6, CHST8, CHST9, CHSY3, CIB2, CIMIP5, CISH, CITED1, CKLF, CLCN1, CLCN7, CLCNKB, CLDN1, CLDN6, CLDN7, CLEC16A, CLIC5, CLIP2, CLMB, CLMN, CLMP, CLN3, CLPSL2, CLSTN2, CLVS2, CLXN, CMBL, CMIP, CMPK2, CMTM1, CNIH3, CNR1, CNTFR, CNTN1, CNTN5, CNTNAP1, CNTNAP2, COBL, COG7, COL12A1, COL13A1, COL14A1, COL16A1, COL18A1, COL19A1, COL1A1, COL21A1, COL22A1, COL23A1, COL24A1, COL25A1, COL26A1, COL2A1, COL4A1, COL4A3, COL4A4, COL4A6, COL5A3, COL8A1, COL8A2, COL9A2, COL9A3, COLEC12, CORO1A, CORO2A, CORO2B, CORO7, COTL1, COX6B2, COXFA4L3, CPEB2, CPED1, CPLX1, CPLX2, CPM, CPNE2, CPNE4, CPNE5, CPQ, CPS1, CR1L, CR2, CRABP2, CRACD, CRACDL, CREB5, CREBBP, CREG2, CRHR1, CRHR2, CRIP2, CRIP3, CRISPLD2, CRLF1, CRMP1, CROCC, CRTAC1, CRYBA2, CRYBG1, CRYBG3, CRYM, CSDC2, CSGALNACT1, CSMD2, CSMD3, CSPG4, CSPG5, CTNNA2, CTNND2, CTSH, CTSV, CTXND1, CUX2, CX3CL1, CXCL1, CXCL12, CXCL14, CXCR4, CXXC5, CYB561, CYFIP2, CYP1B1, CYP24A1, CYP26A1, CYP26B1, CYP27C1, CYP2J2, CYP2S1, CYP4F22, CYP4X1, CYP7B1, CYRIA, CYS1, DAB1, DACT3, DAPK2, DBR1, DBX2, DCDC2, DCHS1, DCHS2, DCLK1, DCUN1D3, DDI2, DDIT4L, DENND2A, DENND3, DEPTOR, DGAT2, DGKG, DGKI, DHDH, DHFR, DHRS2, DHRS3, DHX37, DIPK1C, DIPK2A, DIRAS1, DIRAS2, DISP2, DISP3, DKK1, DKK2, DKK3, DKKL1, DLGAP3, DLK2, DLL1, DLL3, DLL4, DLX3, DNAAF11, DNAAF3, DNAH11, DNAI3, DNAJC5B, DNAJC5G, DNER, DOC2A, DOCK10, DOCK4, DOK4, DOK5, DOK6, DPEP2, DPF3, DPP4, DPP6, DPYSL3, DPYSL4, DRAM1, DRAXIN, DRC7, DRD1, DRD2, DSCAM, DSE, DTX4, DUSP10, DUSP26, DUSP4, DUSP5, DUSP6, DUSP8, DYNC1I1, DYSF, E2F2, EBF1, EBF2, ECEL1, EDA2R, EDAR, EDARADD, EDIL3, EDNRB, EEF1A1, EEF2K, EFEMP1, EFHD1, EFHD2, EFNA1, EFNA2, EFNA3, EFR3B, EGFLAM, EGFR, EGLN3, EGR1, EGR2, EGR3, EGR4, EHD2, EHD3, EIF4E1B, ELAPOR1, ELAVL2, ELAVL4, ELF1, ELF4, ELFN2, ELK3, ELMO1, ELN, ELOVL7, EMID1, EMILIN2, EML6, EMP2, EMX1, EN1, ENC1, ENDOD1, ENDOU, ENO2, ENOX1, ENPP2, ENTPD2, ENTPD8, ENTREP2, EOMES, EPAS1, EPB41L4A, EPB41L4B, EPCAM, EPHA1, EPHA2, EPHA3, EPHA4, EPHA6, EPHA8, EPHB1, EPHB2, EPHB3, EPHB6, EPS8L1, ERBB3, ERBB4, ERC2, ERG, ERRFI1, ERVMER34-1, ESPN, ESR1, ESX1, ETS1, ETS2, ETV4, ETV5, EVA1A, EVA1C, EVPLL, EVX1, EVX2, EXOC3L4, EXOSC5, EXPH5, EYA2, F11R, F2RL1, F5, FA2H, FAM110B, FAM110C, FAM110D, FAM111A, FAM111B, FAM131B, FAM131C, FAM163A, FAM163B, FAM167A, FAM174B, FAM20A, FAM222A, FAM43B, FAM78A, FAM78B, FAM81A, FAT3, FBLIM1, FBLN7, FBN2, FBN3, FBXL16, FBXO2, FBXO27, FBXO32, FBXO41, FCHO1, FCHO2, FEV, FEZ1, FEZF1, FGD6, FGF10, FGF12, FGF13, FGF14, FGF19, FGF20, FGF3, FGF5, FGF9, FGFR3, FGL1, FHAD1, FHDC1, FHIP1A, FIBCD1, FIGLA, FILIP1L, FKBP1B, FLNB, FLRT2, FLT1, FLT3, FLT4, FLVCR2, FLYWCH2, FMN1, FMNL1, FMO5, FN1, FNDC1, FNDC5, FOLH1, FOS, FOSB, FOSL1, FOSL2, FOXA2, FOXA3, FOXB1, FOXC2, FOXF1, FOXI3, FOXL1, FOXN4, FOXO6, FREM3, FRK, FRMD3, FRMD4B, FRMD5, FRRS1L, FRY, FSCN1, FST, FSTL1, FTO, FUS, FUT9, FXYD3, FXYD5, FYN, FZD10, G0S2, GAB3, GABBR2, GABRA2, GABRA4, GABRB3, GABRD, GABRE, GAD2, GALNT10, GALNT14, GALNT16, GALNT18, GALNT3, GALNT5, GALNT6, GALNT9, GALNTL6, GAP43, GAS2, GAS6, GAS7, GASK1A, GASK1B, GBX1, GCGR, GCNT2, GCOM1, GDAP1L1, GDF15, GDF6, GDNF, GDPD5, GEM, GFI1, GFPT2, GFRA1, GFRA2, GFY, GGA2, GGTA1, GHR, GIPC3, GIPR, GJA3, GJB2, GLB1L3, GLDN, GLIS1, GLIS2, GLIS3, GLS2, GLYR1, GMPR, GNAI2, GNAO1, GNAT1, GNG2, GNPTG, GOLGA6A, GOLGA6B, GOLGA6C, GOLGA6D, GOLGA6L4, GOLGA7B, GOLGA8A, GOLGA8B, GOLGA8M, GOLGA8R, GOLGA8T, GP1BB, GPAT3, GPC2, GPC3, GPC5, GPM6A, GPM6B, GPR101, GPR12, GPR137B, GPR139, GPR149, GPR153, GPR158, GPR162, GPR176, GPR3, GPR37, GPR39, GPR45, GPR88, GPRC5B, GPRC5C, GPRIN3, GRAMD2B, GRB14, GREM1, GREM2, GRHL3, GRIA2, GRIA4, GRID1, GRID2, GRID2IP, GRIK1, GRIN2A, GRIN2B, GRIN2C, GRIN2D, GRIN3B, GRM2, GRM3, GRM4, GRM5, GRM8, GRP, GSE1, GSG1L, GSPT1, GUCY1A2, GUCY1B1, GXYLT2, GYPC, HAGHL, HAP1, HAPLN3, HAS2, HAS3, HBEGF, HCN1, HCN4, HCRTR1, HCRTR2, HDAC8, HDAC9, HECW1, HECW2, HERC5, HES2, HES5, HES7, HEY1, HEYL, HHAT, HHIP, HIC1, HIP1R, HIVEP3, HLA-DPB1, HLF, HMCN1, HMOX2, HOMER2, HOPX, HOXA1, HOXA13, HOXB3, HOXB4, HOXB5, HOXB6, HOXB7, HOXC10, HOXC11, HOXC12, HOXC13, HOXC4, HOXC5, HOXC6, HOXC8, HOXC9, HOXD1, HOXD10, HOXD3, HOXD4, HOXD9, HPCAL1, HPCAL4, HPGD, HPSE, HR, HRH1, HRH3, HRK, HS3ST1, HS3ST2, HS3ST4, HS3ST5, HS3ST6, HS6ST3, HSD11B2, HSD17B14, HSF4, HSPA6, HSPB7, HSPG2, HTR1B, HTR3A, HTR6, HTR7, HTRA3, HTRA4, HVCN1, ICAM5, ICOSLG, IER3, IER5L, IFFO2, IFI16, IFI30, IFI6, IFT140, IGDCC3, IGF1R, IGF2, IGFBP2, IGFBP3, IGFBP4, IGFBP5, IGFBP7, IGFBPL1, IGFL4, IGLON5, IGSF1, IGSF11, IGSF21, IGSF3, IGSF9, IKZF1, IKZF3, IL10RA, IL11, IL13RA2, IL15, IL17RB, IL18R1, IL1R1, IL1RAP, IL32, IL4R, IL6R, IL7, ILDR2, INA, INHBB, INKA1, INKA2, INPP4B, INSC, INSM1, INSYN1, INSYN2A, IQGAP2, IQSEC3, IRF6, IRF8, IRS2, IRX4, ISG20, ISLR2, ISM1, ISM2, ITGA11, ITGA2, ITGA3, ITGA4, ITGA7, ITGA8, ITGA9, ITGB2, ITGB3, ITGB4, ITGB8, ITIH5, ITPKA, ITPR1, ITPR2, ITPR3, JAG1, JAG2, JAKMIP2, JAZF1, JPH1, JPH3, JUNB, KALRN, KANK4, KASH5, KAT2B, KATNIP, KAZN, KCNA1, KCNA2, KCNA3, KCNA4, KCNA6, KCNA7, KCNAB2, KCNB2, KCNC3, KCNC4, KCND3, KCNE1, KCNF1, KCNG3, KCNH1, KCNH2, KCNH3, KCNH5, KCNH6, KCNH7, KCNH8, KCNIP1, KCNIP3, KCNIP4, KCNJ10, KCNJ12, KCNJ3, KCNJ4, KCNJ5, KCNK1, KCNK10, KCNK12, KCNK13, KCNK15, KCNK2, KCNK3, KCNK5, KCNK6, KCNK9, KCNMA1, KCNN1, KCNN2, KCNN3, KCNQ1, KCNQ2, KCNQ4, KCNQ5, KCNS3, KCNV1, KCP, KCTD12, KCTD5, KCTD8, KDR, KHDRBS3, KIAA0040, KIAA0319, KIAA0513, KIAA1217, KIAA1549L, KIF12, KIF17, KIF19, KIF1A, KIF21B, KIF26B, KIF3C, KIF5C, KIFC3, KISS1R, KIT, KITLG, KL, KLC3, KLF10, KLF12, KLF13, KLF4, KLF5, KLHDC8A, KLHL14, KLHL17, KLHL29, KLHL30, KLK10, KLK4, KLK8, KLRG2, KNDC1, KRABD5, KREMEN2, KSR2, KY, L1CAM, L3MBTL4, LAMA1, LAMA3, LAMA4, LAMP5, LAPTM4B, LARGE1, LAT, LBH, LCN8, LDAF1, LDLRAD3, LDLRAD4, LEF1, LEMD1, LFNG, LGALS3, LGALS9, LGI2, LGI3, LGR5, LHFPL2, LHFPL3, LHX3, LHX6, LIF, LIMS2, LINC02798, LINGO1, LINGO3, LIPG, LITAF, LMCD1, LMF1, LMO1, LMO2, LMO3, LMO7, LMTK3, LOC102725191, LOX, LPAR1, LPAR3, LPIN1, LPL, LRAT, LRATD1, LRATD2, LRFN2, LRG1, LRIG1, LRP2, LRP4, LRRC10B, LRRC2, LRRC26, LRRC32, LRRC4, LRRC4B, LRRC4C, LRRC7, LRRC71, LRRN1, LRRTM1, LRRTM3, LSAMP, LSMEM2, LSR, LTBP1, LTBP4, LTK, LUZP2, LY6G6D, LYN, LYNX1, LYPD6B, LYSMD2, LZTS1, MACF1, MAFA, MAFB, MAFF, MAGI1, MAL2, MAML2, MAN1A1, MAN1C1, MAP1B, MAP2, MAP3K5, MAP6, MAP7, MAPK11, MAPK3, MAPK4, MAPK8IP1, MARCHF3, MARF1, MARK4, MARVELD3, MAST1, MAST4, MAT1A, MATK, MATN3, MBOAT2, MCC, MCHR2, MCIDAS, MCOLN2, MCOLN3, MCRIP2, MCTP1, MDGA1, MDGA2, MED12L, MEGF10, MEGF11, MEGF6, MEIS1, MEIS2, MEIS3, METRN, METRNL, MFAP2, MFGE8, MFNG, MFSD2A, MFSD6, MGAT3, MGAT5B, MGLL, MICAL1, MICAL2, MINAR1, MIXL1, MLC1, MLF1, MLNR, MLXIPL, MMD2, MME, MMEL1, MMP11, MMP15, MMP16, MMP17, MMP2, MMP24, MMP25, MN1, MOB3B, MOSMO, MOXD1, MPPED1, MPPED2, MRAP2, MRO, MROH5, MRTFB, MSC, MSRB1, MSX2, MT1X, MTCL1, MTCL3, MTMR7, MTNR1A, MTSS1, MTUS2, MUC4, MYADM, MYB, MYBPC2, MYCL, MYCN, MYEOV, MYH11, MYH14, MYLK, MYO10, MYO16, MYO1E, MYO3A, MYO5A, MYO5B, MYO5C, MYOD1, MYOM2, MYOM3, MYRF, MYRIP, MYT1, N4BP3, NAA60, NACAD, NACC2, NAGPA, NAP1L3, NAV1, NAV2, NCALD, NCAN, NDE1, NDNF, NDP, NDRG1, NDRG4, NEBL, NECAB1, NECAB2, NECTIN1, NEDD4, NEFH, NEFM, NEGR1, NELL1, NELL2, NES, NETO2, NEURL1, NEURL1B, NEUROD2, NEUROG1, NEXMIF, NFASC, NFATC1, NFATC2, NFE2, NGEF, NGF, NGFR, NHERF2, NHLH2, NIBAN1, NID2, NIN, NKAIN1, NKAIN2, NKAIN3, NKD1, NKD2, NKPD1, NKX1-2, NKX2-2, NLN, NLRC5, NMB, NMNAT2, NMRK2, NMU, NMUR1, NMUR2, NNMT, NOD2, NOG, NOL4, NOL4L, NOS1, NOS1AP, NOTCH1, NOTUM, NOVA2, NPAS1, NPAS2, NPAS3, NPHS1, NPIPA2, NPIPA3, NPIPA9, NPIPB13, NPIPB15, NPIPB2, NPIPB5, NPIPB6, NPIPB9, NPL, NPNT, NPPC, NPR3, NPTX1, NPTX2, NPTXR, NPY1R, NPY2R, NPY5R, NR0B1, NR2E1, NR5A1, NR5A2, NR6A1, NRARP, NRCAM, NRG1, NRG2, NRIP3, NRROS, NRXN1, NRXN2, NRXN3, NSG1, NT5C1A, NT5E, NTAN1, NTF3, NTF4, NTHL1, NTM, NTN1, NTN3, NTN4, NTNG1, NTRK1, NUAK2, NWD2, NXPH1, NXPH2, NXPH3, NXPH4, NYAP1, OAF, OBSCN, OCA2, OLFM2, OLFM3, OLFML2B, ONECUT1, OPRD1, OPRK1, OR2I1, OR2L13, OSBPL10, OSGIN1, OSMR, OSR1, OTOG, OTOP2, OTUD7A, OTX1, OVOL2, OXGR1, P2RX2, P2RY1, P2RY2, P3H2, P4HA2, P4HA3, PACRG, PACSIN1, PADI2, PADI3, PAG1, PAK5, PALS1, PAM16, PAMR1, PAQR5, PAQR7, PAQR9, PARM1, PARP14, PARP8, PATJ, PAX1, PAX2, PAX7, PAX9, PCBP3, PCDH1, PCDH10, PCDH17, PCDH19, PCDH8, PCDHA10, PCDHA11, PCDHAC1, PCDHAC2, PCDHB13, PCDHB2, PCDHB8, PCOLCE2, PCP4, PCSK2, PDE10A, PDE1B, PDE1C, PDE2A, PDE3A, PDE4A, PDE4D, PDE8B, PDGFA, PDGFB, PDGFD, PDIA2, PDK4, PDLIM1, PDLIM4, PDPR, PDX1, PDXDC1, PDZD4, PDZRN3, PEAR1, PEBP4, PER3, PGAP6, PGBD5, PGCKA1, PGR, PHACTR3, PHF21B, PHLDA1, PHLDA2, PHLDB2, PHLDB3, PHYHIPL, PIANP, PIGZ, PIK3CD, PIK3IP1, PIK3R5, PITPNC1, PITPNM3, PITX3, PIWIL2, PJA1, PKD1, PKIB, PLA2G15, PLA2G4A, PLA2G7, PLA2R1, PLAU, PLAUR, PLCB1, PLCD1, PLCG2, PLCH2, PLCL2, PLCXD2, PLCXD3, PLD5, PLEKHA4, PLEKHD1, PLEKHF1, PLEKHG1, PLEKHG5, PLEKHN1, PLIN5, PLK2, PLK3, PLK5, PLLP, PLPP4, PLPPR3, PLPPR4, PLPPR5, PLXDC2, PLXNA4, PLXNB1, PLXNC1, PLXND1, PMEPA1, PMF1, PMM2, PNCK, PNMT, PODXL2, POF1B, POLR3E, POM121L2, POMC, POU2F2, POU3F1, POU3F3, POU4F2, PPARG, PPFIA2, PPFIA3, PPFIA4, PPFIBP2, PPL, PPM1J, PPM1N, PPP1R12C, PPP1R13L, PPP1R14C, PPP1R15A, PPP1R16B, PPP2R2B, PPP2R2C, PPP2R3A, PRAME, PRDM1, PRDM16, PRDM6, PRDM8, PRDM9, PREX1, PREX2, PRIMA1, PRKCA, PRKCB, PRKCE, PRKCG, PRKCH, PRKCQ, PRKG1, PRKG2, PRLR, PRMT8, PROCR, PRODH, PROK2, PROKR1, PROX1, PRPF31, PRR15, PRR16, PRR35, PRR5L, PRRX1, PRSS12, PRSS35, PRTN3, PRUNE2, PRXL2B, PSD2, PSMB8, PSMB9, PSORS1C1, PTCHD4, PTF1A, PTGER2, PTGER3, PTGER4, PTGES, PTGFR, PTGS2, PTH1R, PTH2R, PTHLH, PTK6, PTMS, PTPN3, PTPN5, PTPRB, PTPRD, PTPRG, PTPRJ, PTPRO, PTPRU, PTPRZ1, PVALB, PXDN, PYGO1, QPCT, QPRT, QRFPR, RAB11FIP3, RAB11FIP4, RAB20, RAB27B, RAB37, RAB3B, RAB3IL1, RAB40C, RAB8B, RAD51AP2, RAET1G, RALGDS, RALYL, RAP1GAP, RAPGEF4, RAPGEF5, RARB, RARG, RASA4, RASA4B, RASAL1, RASD2, RASGEF1A, RASGEF1C, RASGRF1, RASGRF2, RASGRP1, RASGRP2, RASIP1, RASL11B, RASSF2, RASSF4, RASSF6, RAX, RBM24, RBP1, RBPMS2, RCAN2, RCN3, RCOR2, RDH12, REEP1, REEP6, RELB, RELN, REM1, RENBP, RERE, RERG, RET, RFTN1, RFX6, RGCC, RGMB, RGPD2, RGS16, RGS6, RGS7, RGS7BP, RGS9, RHBDF1, RHBDL3, RHOF, RIC3, RIIAD1, RILPL2, RIMKLA, RIMS1, RIMS3, RIPK4, RIPOR2, RIPPLY2, RNF144A, RNF144B, RNF152, RNF180, RNF19B, RNF207, RNF220, RNPS1, ROBO2, ROPN1, ROPN1B, ROR1, ROR2, RORA, RPL3L, RPRM, RRAS, RSL1D1, RSPH1, RSPO1, RSPO2, RSPO3, RTBDN, RTN1, RTN4R, RTN4RL1, RTN4RL2, RUFY4, RUNDC3B, RUNX1, RUNX2, RUNX3, RXRG, RYR3, S1PR1, SACK1B, SALL3, SAMD12, SAMD3, SAMD5, SAPCD2, SARDH, SASH1, SATB1, SBK1, SBK2, SCARA3, SCARB1, SCARF1, SCD5, SCGB2B2, SCIN, SCN1B, SCN4B, SCN5A, SCNN1B, SCNN1G, SCUBE1, SCUBE3, SDC1, SDK1, SDK2, SDR16C5, SEC14L5, SECTM1, SEL1L3, SELENOV, SEMA3B, SEMA3E, SEMA3F, SEMA3G, SEMA4B, SEMA5A, SEMA5B, SEMA6A, SEMA6B, SEMA6D, SEMA7A, SEPTIN3, SEPTIN4, SEPTIN5, SERHL2, SERINC2, SERINC5, SERPINE2, SERTAD1, SERTM1, SEZ6L, SEZ6L2, SFN, SFRP4, SFRP5, SGCZ, SGF29, SGPP2, SH2B3, SH2D3A, SH2D3C, SH2D5, SH3GL3, SH3PXD2B, SH3RF2, SH3RF3, SHANK1, SHANK2, SHANK3, SHC3, SHD, SHF, SHISA3, SHISA6, SHISA7, SHISA9, SHISAL1, SHISAL2B, SIDT1, SIRPA, SIX2, SKAP2, SKIDA1, SKIL, SKOR1, SLC12A2, SLC12A3, SLC13A4, SLC13A5, SLC16A12, SLC17A7, SLC18A3, SLC1A2, SLC1A6, SLC22A1, SLC22A3, SLC22A31, SLC22A4, SLC24A4, SLC25A18, SLC25A26, SLC25A48, SLC26A4, SLC26A5, SLC27A2, SLC27A6, SLC2A3, SLC2A4, SLC30A10, SLC30A2, SLC30A3, SLC32A1, SLC35D3, SLC35F1, SLC35F3, SLC37A1, SLC38A3, SLC38A4, SLC45A1, SLC4A11, SLC4A4, SLC5A11, SLC5A5, SLC5A8, SLC60A1, SLC6A1, SLC6A17, SLC6A2, SLC6A20, SLC6A6, SLC7A10, SLC7A5, SLC7A8, SLC8A1, SLC8A2, SLC8A3, SLC8B1, SLC9A2, SLCO2A1, SLCO3A1, SLCO4A1, SLCO4C1, SLFNL1, SLIT1, SLIT3, SMAD3, SMAD9, SMG1, SMIM1, SMIM43, SMOC2, SMPD3, SMTNL2, SNAI1, SNAI2, SNAI3, SNAP25, SNAP91, SNCA, SNCAIP, SNCB, SNED1, SNN, SNTB1, SNTG2, SNX22, SNX29, SNX31, SNX32, SOCS1, SORBS1, SORCS1, SORCS3, SORL1, SOST, SOWAHA, SOWAHB, SOX11, SOX13, SOX21, SOX8, SP110, SP5, SP6, SPAG17, SPAG6, SPATA13, SPHK1, SPINK2, SPINT1, SPINT2, SPMIP5, SPNS2, SPOCK1, SPOCK3, SPRED1, SPRED2, SPRY4, SPSB1, SPSB4, SPTB, SPTBN1, SPTBN4, SPTBN5, SPTSSB, SRGAP2B, SRGAP2C, SRGAP3, SRL, SRMS, SRPX, SRRM3, SSTR1, SSTR2, SSTR5, ST3GAL1, ST3GAL5, ST6GAL1, ST6GAL2, ST6GALNAC4, ST6GALNAC5, ST8SIA1, ST8SIA2, ST8SIA4, ST8SIA5, ST8SIA6, STAC, STAC2, STAP2, STARD9, STAT4, STC1, STC2, STMN2, STMND1, STOM, STRA6, STRBP, STUM, STX11, STX1B, STX3, STXBP5L, STXBP6, STYK1, SULF2, SULT1C4, SUSD4, SUSD5, SV2B, SV2C, SVEP1, SYBU, SYN2, SYN3, SYNC, SYNDIG1, SYNE1, SYNGR3, SYNGR4, SYNM, SYNPR, SYPL2, SYT14, SYT17, SYT2, SYT3, SYT5, SYT6, SYT7, SYT9, SYTL1, SYTL2, SYTL3, SYTL4, TAC1, TACC2, TACR1, TAF5, TAFA2, TAFA4, TBC1D1, TBC1D2, TBC1D24, TBC1D30, TBL3, TBX2, TBX21, TBX3, TBX6, TBXT, TC2N, TCAF2, TCEA3, TCF21, TCF24, TCF7, TCF7L1, TCP11L2, TCP11X2, TDRD12, TEAD2, TEKT4, TENM4, TENT5B, TENT5C, TERT, TESC, TFCP2L1, TFEB, TFPI2, TGFA, TGFB2, TGFBR2, TGFBR3, TGM2, THBD, THBS1, THRB, THSD4, THSD7A, THSD7B, TIAM1, TIAM2, TIGD2, TIGIT, TIMP3, TIPE1, TJP3, TLE2, TLE3, TLE6, TLL1, TLL2, TLR5, TLX3, TM6SF1, TMBIM1, TMC5, TMC6, TMC7, TMCC3, TMEFF2, TMEM108, TMEM130, TMEM131L, TMEM132E, TMEM145, TMEM151A, TMEM151B, TMEM154, TMEM163, TMEM171, TMEM178A, TMEM179, TMEM184A, TMEM200A, TMEM200B, TMEM229A, TMEM229B, TMEM233, TMEM255A, TMEM255B, TMEM266, TMEM271, TMEM47, TMEM51, TMEM52, TMEM54, TMEM59L, TMEM63C, TMEM92, TMIE, TMOD2, TMPRSS2, TMSB10, TMSB15A, TMTC2, TNFAIP2, TNFRSF11B, TNFRSF12A, TNFRSF14, TNFRSF19, TNFRSF25, TNFRSF4, TNFSF12, TNFSF9, TNIK, TNNT1, TNRC18, TNRC6A, TNS1, TOX, TOX2, TOX3, TPBGL, TPD52, TPD52L1, TPPP3, TRABD2A, TRABD2B, TRAF3IP2, TRAK1, TREH, TRHDE, TRIB1, TRIB2, TRIM36, TRIM47, TRIM54, TRIM58, TRIM62, TRIM67, TRIM7, TRIM71, TRIM9, TRNP1, TRPA1, TRPC3, TRPC4, TRPC6, TRPM4, TRPM6, TRPV4, TSC2, TSHR, TSHZ1, TSHZ2, TSHZ3, TSLIG3C, TSPAN11, TSPAN18, TSPAN33, TSPAN5, TSPAN9, TSSK1B, TTLL6, TTPA, TTYH1, TUBA4A, TUBA4B, TUBB3, TULP2, TUNAR, TXNDC11, TYRO3, UBASH3B, UBC, UBE2E2, UBE2L6, UBE2QL1, UCP1, UGT3A2, ULBP2, UNC5A, UNC80, UNCX, UQCC4, UQCRC2, USH1C, USH1G, USP3, USP31, USP7, UST, UTF1, VASH2, VASN, VASP, VAT1L, VAV2, VAV3, VDR, VEGFC, VGF, VGLL2, VGLL3, VIPR1, VIPR2, VSIG10L, VSIR, VSNL1, VSTM2A, VSTM2B, VSTM2L, VWA1, VWA2, VWA3A, VWA3B, VWA5A, VWA5B2, VWC2, WDR90, WIF1, WIPF3, WNT10B, WNT11, WNT16, WNT2, WNT2B, WNT3A, WNT4, WNT5A, WNT5B, WNT6, WNT7A, WNT7B, WNT9A, WNT9B, WSCD2, WT1, WWC1, WWTR1, XKR4, XKR9, XKRX, XPO6, XYLT1, YPEL4, ZAR1, ZBTB16, ZBTB42, ZBTB7C, ZDHHC15, ZDHHC22, ZDHHC23, ZFHX3, ZFP36, ZFYVE28, ZIC1, ZMAT4, ZMIZ1, ZMYND15, ZNF114, ZNF160, ZNF175, ZNF267, ZNF334, ZNF350, ZNF365, ZNF385B, ZNF385D, ZNF415, ZNF423, ZNF473, ZNF525, ZNF526, ZNF532, ZNF575, ZNF587B, ZNF597, ZNF598, ZNF600, ZNF608, ZNF646, ZNF701, ZNF704, ZNF716, ZNF761, ZNF765, ZNF780B, ZNF792, ZNF808, ZNF816, ZNF841, ZNF843, ZNF860, ZSCAN10, ZSCAN18, ZSWIM6
Column: 41586_2022_4598_MOESM11_ESM.xlsx-Extended_Data_Fig_6l-RING1A_B_DKO_upreg; 41586_2022_4598_MOESM11_ESM.xlsx-Extended_Data_Fig_6m-RING1A_B_DKO_upreg

Genes (22): BEND5, C1QTNF6, DHCR24, DHCR7, GM2A, HMGCS1, HMOX1, IDH1, IDI1, INSIG1, IQCN, LDLR, MSMO1, MVK, OPRK1, SCD, SEMA3G, SQLE, TCP11L2, TMIE, TSPAN33, ZNF281
Column: 41586_2022_4598_MOESM11_ESM.xlsx-Extended_Data_Fig_6m-NOL9_KD_downreg

Paper: PMC8986528 (part 4 of 7)
